Paper: PMC10698083
Gene lists read by software from the paper's tables and supplementary files (Rummagene). Names were converted to human gene symbols, whatever the organism studied; row order is not kept.

Column: 11259_2023_Article_10133.nxml--Gene_Name
Caption: Differential expression analysis of two groups was performed with DESeq**2**  Primer sequencesTLR8IRF5CCL2CCL3L1CCL5CCR1CCR2CCR5CCL4SERPING1PDE2ALRRN3UMAD1CHRNA3GPR19CAS6BST1β-action
Genes (16): BST1 CCL2 CCL3L1 CCL4 CCL5 CCR1 CCR2 CCR5 CHRNA3 GPR19 IRF5 LRRN3 PDE2A SERPING1 TLR8 UMAD1
